Paper: PMC10601224
Source: Rummagene, which extracts columns of genes from supplementary tables. Genes are given as human symbols even where the study used another organism, and not in the table's order.

Column: 12957_2023_Article_3226.nxml--Genes
Caption: the molecular mechanisms underlying its role in lung cancer pathogenesis (Fig. 2 and Table **1**)  Regulation of HBP in lung cancerGFAT1EGFRPD-L1GFPT1/2SIRT6/NF-κBGNPNAT1PGM3UAP1OGTLSD2PKM2STAT3OGA
Genes (11): CD274 EGFR GFPT1 GNPNAT1 KDM1B OGA OGT PGM3 PKM STAT3 UAP1
